Paper: PMC5490007
Gene lists read by software from the paper's tables and supplementary files (Rummagene). Names were converted to human gene symbols, whatever the organism studied; row order is not kept.

Column: ncomms15936-s5.xlsx-Driver_list-Unnamed_2
Caption: Supplementary Data 4
Genes (66): ALK, ARAP3, ARID1B, ARID2, ATRX, BCOR, BUB1, CCND2, CCND3, CCNE1, CDK4, CDKN1A, CDKN2A, CHD3, CIC, COPS3, CREBBP, DNM2, ERBB4, ERCC5, EXT1, EXT2, FANCA, FANCC, FAS, FBXW7, FGFR1, FH, GNAS, GPC3, H3-3A, IGF1, IGF1R, IGF2R, IGFBP5, KDM6A, KDR, KMT2C, KRT15, MAP2K4, MDM2, MET, MYC, NF1, NF2, PALB2, PBRM1, PDGFRA, PHF6, PIK3CA, PMS1, PTCH1, PTEN, RB1, RBL2, RICTOR, SDHC, SETD2, SMARCA4, SPRED1, SUFU, TERT, THBS1, TP53, TSC2, WRN

Column: ncomms15936.nxml--Gene
Caption: Data 1 and 4. These included 12 cancer genes not previously implicated in osteosarcoma (**Table 1**)  Cancer genes not previously implicated in osteosarcomaDNM2ERBB4TERTARID1BCCND2IGF1RRBL2SUFUFASIGF2RMLL3SETD2
Genes (12): ARID1B, CCND2, DNM2, ERBB4, FAS, IGF1R, IGF2R, KMT2C, RBL2, SETD2, SUFU, TERT
